Paper: PMC10565876 (part 14 of 21)
Gene lists read by software from the paper's tables and supplementary files (Rummagene). Names were converted to human gene symbols, whatever the organism studied; row order is not kept.

Column: mmc5.xlsx-SMU1-Prey; mmc5.xlsx-SMU1-PreyGene
Caption: Supplemental Table S5
Genes (977): AAK1, AARS1, AASDH, AATF, ABCA7, ABCF1, ABCF2, ABCF3, ABHD14B, ABHD3, ACAA1, ACACA, ACACB, ACAD9, ACADSB, ACOT1, ACOT9, ACTN1, ACTR1A, ACTR2, ADA, ADAR, ADD3, ADNP, AFG2A, AFG3L2, AGK, AGO3, AGPS, AHNAK, AHNAK2, AHSA1, AIMP2, AIP, ALDH18A1, ALDH1B1, ALDH7A1, ALMS1, ALYREF, ANAPC1, ANKHD1, ANKRD17, ANKRD28, ANKRD52, ANKS1A, ANXA1, ANXA2, AP2A1, AP3B1, AP3D1, AP3M1, APC, ARAF, ARCN1, ARF3, ARF4, ARFGAP1, ARHGAP29, ARHGEF10, ARHGEF17, ARHGEF2, ARL1, ARL6IP4, ARPC4, ARPIN, ASCC3, ASNS, ATG2B, ATL3, ATOX1, ATP1A1, ATP2A2, ATP5F1A, ATP5F1B, ATP5F1C, ATP5MF, ATP6V1A, ATXN2, ATXN2L, BAG2, BAG3, BCCIP, BIRC6, BOLA2, BRAP, BUB1B, BUB3, CACNA1D, CACNA2D2, CACYBP, CAD, CALD1, CAMK2G, CAMSAP1, CAND1, CAPN1, CAPNS1, CARMIL1, CARS1, CAV1, CBS, CBX3, CCDC183, CCDC47, CCDC85C, CCNJL, CCNT1, CCT2, CCT4, CCT5, CCT6A, CCT7, CCT8, CCZ1, CD2AP, CD44, CDA, CDC27, CDK1, CDK2, CDK4, CDK5, CDV3, CEBPZ, CEP131, CEP170, CEP43, CEP44, CFL1, CHAMP1, CHD4, CHERP, CHMP5, CHORDC1, CHTF18, CIP2A, CKAP5, CLINT1, CLPX, CLTC, CNN2, CNN3, CNOT1, CNOT12, CNTLN, CNTN2, CNTNAP3, COIL, COL12A1, COPA, COPB1, COPG1, COPG2, COPZ1, CORO1B, CORO1C, CPNE3, CPNE4, CPNE6, CPSF3, CRK, CRKL, CRYBG2, CRYBG3, CSDE1, CSE1L, CSRP2, CSTB, CSTF2, CTBP2, CTDP1, CTNND1, CTPS1, CTSB, CTTN, CYFIP1, CYFIP2, CYLD, DAGLB, DARS1, DARS2, DBN1, DCD, DCP1A, DCP1B, DDHD1, DDX17, DDX18, DDX19A, DDX21, DDX39A, DDX3X, DDX47, DDX5, DDX6, DENND2A, DERL1, DHRS2, DHX15, DHX29, DHX30, DHX36, DHX9, DIAPH3, DIS3, DLD, DLG5, DLGAP5, DMD, DNAJC13, DNM1L, DNMBP, DOCK7, DPYSL2, DPYSL3, DPYSL4, DSC1, DSP, DST, DSTN, DTX3L, DUSP3, DUT, DVL2, DVL3, DYNC1H1, DYNC1LI1, DYNLL1, ECD, EDC4, EEF1A1, EEF1A2, EEF1D, EEF1G, EEF2, EFHD2, EHBP1, EIF2A, EIF2AK2, EIF2B1, EIF2B3, EIF2B4, EIF2B5, EIF2S1, EIF3B, EIF3F, EIF3G, EIF4A1, EIF4A3, EIF4B, EIF4G2, EIF5, EIF5A, EIF5B, EIF6, ELAVL1, ELP4, ELP6, EMD, EML4, ENO1, EPB41, EPHA2, EPHB2, EPRS1, EPS8L2, ERAL1, ERBIN, ERC1, ERC2, ERCC6L, ERO1A, ESYT1, EXOC4, EZR, FAM120A, FAM91A1, FARSA, FARSB, FASN, FBL, FDXR, FEN1, FH, FHL2, FHOD1, FKBP4, FLII, FLNA, FLNB, FLNC, FLYWCH2, FN3KRP, FOXK1, FSCN1, FUBP3, FXR1, G3BP1, G6PD, GALE, GALK1, GANAB, GAPDH, GART, GBF1, GCN1, GEMIN4, GEMIN5, GFPT1, GIGYF1, GIGYF2, GLMN, GLOD4, GLRX, GLS, GLUD1, GMPPA, GMPS, GNAL, GNL2, GPD2, GPHN, GPRC5B, GRB2, GSDMD, GSK3B, GSPT1, GSPT2, GSR, GSTP1, GTF3C4, H1-0, H1-10, H2AC11, H2BC18, H3-4, H4C1, HACD3, HADHA, HADHB, HDAC2, HDLBP, HEATR6, HELZ, HEXA, HK1, HLA-A, HLCS, HNRNPA0, HNRNPA1, HNRNPA2B1, HNRNPA3, HNRNPD, HNRNPF, HNRNPH1, HNRNPH2, HNRNPK, HNRNPL, HNRNPM, HNRNPU, HP, HP1BP3, HSD17B10, HSDL1, HSDL2, HSP90AA1, HSP90AB1, HSP90B1, HSPA1A, HSPA4, HSPA5, HSPA8, HSPA9, HSPB1, HSPD1, HSPH1, HUWE1, IARS1, IARS2, IBA57, IDH2, IDH3B, IFI16, IFIT5, IFT172, IFT74, IGF2BP2, IL18, ILK, INCENP, IP6K1, IPO4, IPO7, IPO8, IQGAP1, ISY1, JMJD1C, JPT1, JUP, KANK2, KATNA1, KDR, KEAP1, KHDRBS1, KHSRP, KIAA1671, KIF11, KIF13B, KIF1B, KIF2C, KLC1, KLC2, KNL1, KPNA2, KPNB1, KPRP, KRT18, KTN1, L2HGDH, LAMP1, LANCL2, LARP1, LARP4, LARS1, LAS1L, LASP1, LBR, LCP1, LDHA, LDHB, LGALS1, LIG3, LIMA1, LIMCH1, LIMD1, LLGL1, LMNA, LPP, LRBA, LRPPRC, LRRC40, LRRC49, LRTM3, LSG1, LSM14B, LUC7L3, LUZP1, LYPLA2, MACF1, MAGEA4, MAGEB2, MAGED2, MAP1B, MAP1S, MAP2K2, MAP2K3, MAP4, MAP4K4, MARK2, MAT2A, MATR3, MCCC1, MCCC2, MCM3, MCM4, MCM5, MCM6, MCM7, MEPCE, MICAL3, MISP, MLH1, MMS19, MPRIP, MRE11, MRTFB, MSH2, MSH6, MSTO1, MTCH2, MTHFD1, MTHFD1L, MTPN, MTUS1, MYEF2, MYH14, MYH9, MYL12A, MYO1B, MYO1C, MYO9B, N4BP2, NAA35, NACA, NACC1, NAMPT, NANP, NAP1L1, NAP1L4, NASP, NBAS, NCAPD2, NCAPG, NCAPH, NCKAP5L, NCKIPSD, NDRG3, NEDD8, NEK7, NEK9, NELFCD, NES, NFKB1, NFKB2, NKRF, NMT1, NNMT, NNT, NOC2L, NOL9, NONO, NOP2, NOP56, NOP58, NOSIP, NPEPPS, NPLOC4, NPM1, NPM3, NSF, NSFL1C, NSUN2, NT5C2, NUBP2, NUDC, NUDT16L1, NUDT5, NUFIP2, NUMA1, NUMB, NUP107, NUP153, NUP155, NUP160, NUP205, NUP214, NUP62, NUP85, NUP93, OAS3, OAT, OBSCN, OGA, OGFR, OLA1, OPA1, OSBPL11, OSBPL9, OTUB1, OTUD4, OXSR1, PABPN1, PAGE2, PAICS, PALLD, PALM2AKAP2, PARD3, PATJ, PBK, PC, PCBP1, PCBP2, PCCA, PCCB, PCID2, PCK2, PCM1, PCMT1, PCNA, PDAP1, PDCD11, PDCD6IP, PDHA1, PDHB, PDIA3, PDIA6, PDLIM4, PDLIM5, PDS5B, PEAK1, PEF1, PELO, PES1, PEX5, PFKL, PFKM, PFKP, PFN2, PGRMC2, PHACTR4, PHB1, PHF3, PHF5A, PHGDH, PHLDB2, PIP, PITHD1, PKD1, PKM, PLAA, PLEC, PLEKHA5, PLEKHG3, PLIN3, PLPBP, PLS3, PMS2, PNN, POGZ, POLD3, PON2, PPFIBP1, PPIA, PPM1G, PPME1, PPP1CA, PPP1CB, PPP1R10, PPP1R13L, PPP2R2A, PPP4R1, PPP6C, PPP6R3, PRDX1, PRDX2, PRDX3, PRDX6, PREX1, PRKAA1, PRKDC, PRKRA, PRPF38B, PRPF40A, PRPS1, PRRC2A, PRRC2C, PSMA5, PSMC2, PSMC3, PSMC4, PSMC5, PSMC6, PSMD1, PSMD14, PSMD2, PSMD3, PSMD4, PSME1, PSME2, PTBP1, PTK2, PTPN1, PTPN11, PTPN23, PUM1, PUS1, PXN, PYCR1, PYCR2, PYCR3, PYGB, PYGL, RAB11FIP5, RAB34, RACK1, RAD50, RAI14, RAN, RANBP2, RANGAP1, RARS1, RBM14, RBM25, RBM39, RBMX, RCC2, RECQL, RELA, RFC1, RFC2, RFC5, RFX5, RIC8A, RIN2, RNF213, RNMT, RPAP1, RPAP3, RPL11, RPL13, RPL13A, RPL14, RPL15, RPL17, RPL18, RPL18A, RPL19, RPL21, RPL22, RPL23, RPL23A, RPL24, RPL27, RPL27A, RPL28, RPL29, RPL3, RPL30, RPL31, RPL32, RPL4, RPL5, RPL6, RPL7, RPL7A, RPL8, RPL9, RPLP0, RPN1, RPN2, RPP30, RPS11, RPS12, RPS14, RPS15A, RPS16, RPS2, RPS20, RPS21, RPS23, RPS24, RPS26, RPS28, RPS3, RPS3A, RPS4X, RPS6, RPS6KA1, RPS8, RPS9, RRBP1, RRM2B, RRP12, RSL1D1, RSRC2, RTCB, RTN3, RTN4, RUVBL1, S100A10, S100A16, S100A8, S100A9, SAFB, SAMHD1, SAP30BP, SART1, SBNO1, SCFD1, SCN1A, SCN9A, SCRIB, SEC16A, SEC24B, SEC24C, SEC61A1, SERBP1, SERPINB12, SERPINH1, SF1, SF3B1, SF3B3, SFPQ, SFXN3, SH3PXD2B, SHC1, SIPA1L1, SKA3, SKIC2, SLC16A1, SLC1A5, SLC25A1, SLC25A10, SLC25A13, SLC25A3, SLC25A4, SLC25A5, SLC25A6, SLC2A1, SLC2A3, SLC3A2, SLC6A3, SLIT3, SLK, SLTM, SMARCA2, SMARCA5, SMC2, SMC4, SMCR8, SMU1, SMYD5, SNAP29, SNRPA1, SNRPD1, SNX1, SNX2, SOX9, SPAG5, SRM, SRP14, SRP68, SRPRA, SRSF11, SSH1, SSH3, SSR4, ST13, STAT1, STAT2, STAT3, STAU1, STEAP3, STIP1, STMN1, STRAP, STRN3, STT3A, STT3B, SUB1, SUCLA2, SUCLG1, SUCLG2, SUGP2, SUGT1, SURF4, SYNJ2, SYNPO, TAF7, TAGLN2, TANC2, TANGO6, TARDBP, TASOR, TBC1D1, TBC1D15, TBK1, TCF20, TCP1, TECR, TENM4, TEX101, TEX264, TFB1M, TFRC, THOC2, THRAP3, THUMPD3, TIGAR, TIPRL, TJP1, TK1, TLE3, TLN1, TM9SF3, TMED10, TMEM33, TNPO1, TNPO3, TNRC6B, TNS3, TOMM40, TP53BP2, TPM3, TPP1, TPR, TRAP1, TRIM25, TRIM4, TRIM56, TRIML2, TRIO, TRIP13, TRIP6, TRMT10C, TRMT5, TSR1, TTC1, TTF2, TUBA1C, TUBA3E, TUBB, TUBB2B, TUBB3, TUBB4A, TUBB6, TUBG1, TUBGCP3, TUFM, TXN, TXNDC12, TXNDC5, TXNL1, TXNRD1, UBA6, UBAP2L, UBC, UBE2D3, UBE2L3, UBE2L6, UBE2O, UBR2, UBR4, UGDH, UMPS, UNC45A, UPF2, UPP1, UQCRC1, UQCRC2, USP10, USP14, USP15, USP32, USP34, USP5, USP9X, UTRN, VARS1, VCPIP1, VDAC2, VDAC3, VIM, VPS13B, VPS13C, VPS16, WAPL, WASHC2C, WBP11, WDR18, WDR3, WIPI2, WNK1, WWOX, XIAP, XPO1, XPO5, XRN1, XRN2, YARS1, YTHDF1, YWHAB, YWHAQ, ZBTB21, ZBTB33, ZC3H18, ZC3HAV1, ZC3HAV1L, ZCCHC8, ZGRF1, ZNF185, ZNF207, ZNF318, ZNF326, ZNF638, ZUP1, ZW10

Column: mmc5.xlsx-SNRNP40-Prey
Caption: Supplemental Table S5
Genes (1581): AAK1, AARS1, AASDH, AATF, ABCD3, ABCF2, ACACA, ACACB, ACIN1, ACOT1, ACTA1, ACTN1, ACTN4, ADAR, ADAT1, ADNP, ADNP2, AFAP1, AFF4, AFG2A, AGFG1, AGGF1, AGTPBP1, AHCTF1, AHDC1, AHNAK, AHNAK2, AHSA1, AIP, AKAP17A, AKAP8, ALDH18A1, ALDH3A2, ALDOA, ALMS1, ALYREF, AMOT, ANAPC1, ANAPC4, ANGPTL5, ANK2, ANK3, ANKHD1, ANKRD11, ANKRD17, ANLN, ANP32E, ANXA1, ANXA2, ANXA5, AP3B1, AP3B2, APBB1, APBB2, APC, API5, AQR, ARAP1, ARF3, ARF6, ARFGAP1, ARFGEF2, ARG1, ARHGAP21, ARHGAP23, ARHGEF11, ARID1A, ARID1B, ARID2, ARID3B, ARID5B, ARNT, ARPIN, ASAP1, ASF1B, ATAD2, ATAD2B, ATAD5, ATF7IP, ATG2B, ATN1, ATP5F1A, ATP5F1B, ATP6V1A, ATXN1L, ATXN2L, BAG2, BAG3, BAZ1A, BAZ1B, BAZ2A, BAZ2B, BBX, BCAS2, BCCIP, BCL11B, BCL2L2, BCL9, BCL9L, BCLAF1, BCOR, BEND3, BIRC6, BLM, BMS1, BOD1L1, BOP1, BPI, BPTF, BRAP, BRCA1, BRCA2, BRD4, BRD7, BRIP1, BRIX1, BTAF1, BTF3, BUD13, BUD31, BYSL, BZW1, C1orf35, C2CD4C, C3, CACTIN, CACUL1, CACYBP, CALD1, CALM3, CALML3, CALML5, CAMK2G, CAMK4, CAPZA1, CASP4, CASP8AP2, CAST, CBLL1, CBX2, CBX3, CBX8, CCAR1, CCAR2, CCDC12, CCDC174, CCDC22, CCDC25, CCNK, CCNT1, CCNT2, CCT2, CCT3, CCT5, CCT6A, CCT6B, CCT8, CD2AP, CD2BP2, CDC23, CDC27, CDC37, CDC40, CDC42BPB, CDC42EP4, CDC5L, CDC73, CDCA2, CDCA5, CDK11B, CDK12, CDK2, CDK7, CDKN2AIP, CDV3, CDYL, CDYL2, CEBPZ, CELF1, CENPC, CENPT, CEP170, CEP350, CFDP1, CFL1, CHAF1B, CHAMP1, CHD1, CHD1L, CHD3, CHD4, CHD7, CHD8, CHD9, CHERP, CHMP4B, CHMP5, CHORDC1, CHTF18, CIAO1, CIAPIN1, CIC, CIZ1, CKAP5, CKMT1A, CKS1B, CLASRP, CLCN7, CLIC1, CLINT1, CLTC, CMSS1, CMTR1, CNN2, CNN3, CNOT12, CNTN2, COIL, COMMD8, COPA, COPB1, COPB2, COPG2, COPRS, COPS3, COPZ2, CORO1B, CORO7-PAM16, CPNE3, CPSF3, CPSF6, CPSF7, CRABP2, CRACD, CREBBP, CRK, CRKL, CRNKL1, CROCC, CRTC2, CSDE1, CSE1L, CSRP1, CSTB, CSTF2, CSTF2T, CSTF3, CT45A1, CTBP2, CTCF, CTDP1, CTIF, CTNNA1, CTNNBL1, CTNND1, CTPS1, CTSD, CTTN, CTTNBP2NL, CUEDC2, CWC15, CWC22, CWC27, CWF19L1, CWF19L2, CYFIP2, DAZAP1, DBN1, DBNL, DCAF13, DCP1B, DDB2, DDHD1, DDX1, DDX10, DDX11, DDX17, DDX18, DDX20, DDX21, DDX23, DDX24, DDX27, DDX31, DDX39A, DDX3X, DDX41, DDX42, DDX43, DDX49, DDX5, DDX50, DDX52, DDX55, DDX56, DDX6, DEK, DFFA, DGCR8, DHRS2, DHX15, DHX16, DHX36, DHX38, DHX8, DHX9, DIAPH1, DIAPH2, DIDO1, DIP2A, DIP2B, DIS3, DKC1, DLG1, DLGAP5, DMD, DNAH7, DNAJB1, DNAJC17, DNAJC7, DNAJC8, DNAJC9, DNM1L, DNM2, DNMBP, DNMT1, DNTTIP2, DOCK6, DPYSL2, DPYSL3, DPYSL4, DRG2, DSC1, DSC3, DSG1, DSG3, DSP, DST, DUS2, DUT, DVL1, DVL2, DVL3, DYNC1H1, DYNC1I2, DYNC1LI2, E2F6, EBNA1BP2, ECD, EDF1, EEF1A1, EEF1A2, EEF1B2, EEF1D, EEF1G, EEF2, EFHD2, EFTUD2, EHBP1, EHMT1, EIF2A, EIF2S1, EIF3B, EIF3D, EIF3F, EIF3G, EIF3J, EIF4A1, EIF4B, EIF4G2, EIF4H, EIF5, EIF5A, ELAC2, ELAVL1, ELF1, ELF2, ELOA, ELP4, EMD, EME1, EMG1, EMSY, ENO1, ENSA, EP400, EPB41, EPB41L1, EPC1, EPC2, EPPK1, EPRS1, ERBIN, ERC1, ERC2, ERCC5, ERG, ERP44, ESF1, ESPN, ESS2, ESYT1, ETV6, EVPL, EWSR1, EXOSC10, EYA3, EZR, FAAP20, FABP5, FAM114A1, FAM114A2, FAM171A2, FAM50A, FAM91A1, FANCI, FASN, FAT4, FBL, FBXO38, FEN1, FERMT2, FHL1, FHOD1, FIGN, FIGNL1, FIP1L1, FKBP4, FLNA, FLNB, FLNC, FLYWCH2, FMNL1, FNBP4, FNDC3A, FOSL1, FOXK1, FOXK2, FOXM1, FRG1, FRY, FRYL, FSCN1, FTO, FTSJ3, FUBP1, FUBP3, FUS, G3BP1, G6PD, GABPA, GAPDH, GATAD2A, GATAD2B, GCFC2, GCN1, GDI2, GEMIN5, GGA1, GGA3, GIGYF2, GINS1, GLB1L3, GLMN, GLOD4, GLYR1, GMEB2, GMPS, GNL2, GNL3, GOLGA2, GOLGA5, GON4L, GPALPP1, GPATCH1, GPATCH11, GPATCH4, GPATCH8, GPKOW, GSDME, GSE1, GSPT2, GSTP1, GTF2A1, GTF2E1, GTF2E2, GTF2F1, GTF2F2, GTF2I, GTF3C1, GTF3C4, GTF3C5, H1-0, H1-2, H1-4, H2AC18, H2BC13, H3C1, H4C1, HAT1, HCFC1, HDAC1, HDAC2, HDAC6, HDGF, HDGFL2, HDLBP, HEATR1, HEATR5A, HELLS, HEXIM1, HINT1, HIVEP1, HIVEP2, HJURP, HLCS, HLTF, HMCES, HMG20A, HMGA1, HMGB1, HMGXB4, HNRNPA0, HNRNPA1, HNRNPA2B1, HNRNPA3, HNRNPAB, HNRNPC, HNRNPD, HNRNPDL, HNRNPF, HNRNPH1, HNRNPH2, HNRNPH3, HNRNPK, HNRNPL, HNRNPM, HNRNPR, HNRNPU, HNRNPUL1, HNRNPUL2, HOOK1, HP1BP3, HSF1, HSP90AA1, HSP90AB1, HSP90B1, HSPA1A, HSPA4, HSPA5, HSPA8, HSPA9, HSPB1, HSPD1, HSPE1, HSPG2, HSPH1, HTATSF1, IBTK, IDH1, IFI16, IFIT5, IFT172, IFT74, IGBP1, IGF2BP2, IGLL5, IK, ILF3, ILKAP, IMP3, INO80D, INPP5F, INTS12, INTS13, INTS4, INTS9, IP6K2, IPMK, IPO7, IPO8, IREB2, IRF2BP2, IRF2BPL, ISY1, IVL, IWS1, JADE3, JMJD1C, JPT1, JUN, JUNB, JUND, JUP, KALRN, KANK2, KANSL1, KANSL3, KCNG4, KCTD12, KDM2A, KDM3A, KDM3B, KDM5A, KEAP1, KHDC4, KHDRBS1, KHSRP, KIAA1143, KIAA1217, KIAA1671, KIF13B, KIF18A, KIF21B, KIF23, KIF2A, KIF2C, KIF4A, KIFAP3, KIN, KLC1, KMT2A, KMT2B, KNL1, KNOP1, KNTC1, KPNA3, KPNA6, KPNB1, KPRP, KRI1, KRT18, KRT19, KRT6B, L3MBTL3, LARP1, LARP1B, LARP7, LAS1L, LASP1, LBR, LCN2, LCOR, LDB2, LDHA, LDHB, LEMD3, LENG8, LEO1, LGALS1, LGALS7, LIG1, LIG3, LIMA1, LIMCH1, LIN54, LINGO4, LMNA, LMNTD2, LMO7, LRPPRC, LRRC7, LRTM3, LSG1, LSM14B, LSM4, LUC7L2, LUC7L3, LYPLA2, LZIC, MACF1, MACROH2A1, MAD2L2, MAGEA4, MAGEB2, MAGED2, MAGI1, MAGOHB, MAK16, MAP3K20, MAP4, MAPRE1, MAST4, MASTL, MATR3, MBD3, MBNL1, MCCC1, MCM3, MCM3AP, MCM4, MCM6, MCM7, MDC1, MDH2, MED1, MED12, MED15, MED23, MED6, MEF2D, MEPCE, METTL14, METTL3, MFAP1, MGA, MIA2, MIDEAS, MIS18A, MIS18BP1, MISP, MITF, MKI67, MLH1, MLLT1, MLLT6, MNAT1, MNT, MOB3A, MORC2, MOV10L1, MPHOSPH10, MPHOSPH8, MRE11, MROH5, MRTFB, MSANTD2, MSH2, MSH3, MSH6, MSN, MSRB3, MTA1, MTA2, MTR, MTREX, MTUS1, MVP, MYBBP1A, MYBL2, MYH13, MYH3, MYH6, MYH9, MYL6, MYLK, MYO5A, MYSM1, N4BP1, NAA35, NACA, NACC1, NANP, NAP1L1, NAPSA, NASP, NAT10, NAV1, NBN, NCAPG, NCAPH, NCOA2, NCOA5, NCOA6, NCOA7, NCOR1, NCOR2, NCSTN, NDRG1, NEDD4, NEDD8, NEK9, NELFA, NELFCD, NELFE, NES, NF1, NF2, NFAT5, NFATC2IP, NFIA, NFIC, NFRKB, NHLRC2, NIFK, NKRF, NKTR, NME2, NMNAT1, NMT1, NOB1, NOC2L, NOC3L, NOL10, NOL11, NOL6, NOL8, NOL9, NOLC1, NONO, NOP14, NOP2, NOP53, NOP56, NOP58, NOSIP, NOTCH2, NOXA1, NPAT, NPLOC4, NPM1, NR0B1, NR2C1, NR2C2, NR3C1, NRBF2, NSD1, NSD2, NSD3, NSFL1C, NSRP1, NSUN2, NT5C2, NT5DC1, NUCKS1, NUCLEOLIN, NUDC, NUDCD1, NUDCD2, NUDCD3, NUDT2, NUDT21, NUDT5, NUFIP1, NUFIP2, NUMA1, NUMB, NUP107, NUP133, NUP153, NUP214, NUP37, NUP50, NUP62, NUP88, NUP98, NXF1, OAS3, OBSCN, OGA, OGFR, OGT, ORC2, ORC3, OSBPL11, OSBPL9, PA2G4, PABIR2, PABPC1, PABPC1L2A, PABPN1, PAF1, PAICS, PAK2, PALLD, PALM, PAPOLA, PAPOLG, PAPSS1, PARG, PARP1, PARP12, PARP4, PATJ, PATL1, PAXBP1, PBK, PC, PCBP1, PCBP4, PCCA, PCCB, PCF11, PCM1, PCMT1, PCNP, PCNT, PDAP1, PDCD11, PDCD4, PDCD5, PDIA3, PDIA6, PDLIM1, PDLIM4, PDLIM5, PDLIM7, PDS5A, PDS5B, PDXDC1, PEA15, PELP1, PES1, PFDN2, PFDN4, PFDN5, PFDN6, PFKFB2, PFN2, PGAM1, PGK1, PGRMC2, PHAX, PHB1, PHB2, PHC1, PHC3, PHF10, PHF12, PHF20L1, PHF21A, PHF3, PHF8, PHGDH, PHIP, PHRF1, PIAS2, PIH1D1, PIK3AP1, PIK3C2B, PIK3CA, PIKFYVE, PINX1, PIP4K2C, PKM, PKP1, PLEC, PLEKHA5, PLEKHM1, PLIN3, PLRG1, PML, PMS1, PMS2, PNISR, PNN, POF1B, POGK, POGZ, POLA1, POLD1, POLD3, POLDIP3, POLH, POLR1E, POLR2A, POM121, POM121C, POU2F1, PPIA, PPID, PPIE, PPIG, PPIL2, PPIL4, PPM1D, PPM1G, PPME1, PPP1CA, PPP1CB, PPP1CC, PPP1R10, PPP1R13L, PPP1R8, PPP2R5D, PPP4R1, PPP4R2, PPP4R3A, PPP4R3B, PPP6R1, PPP6R3, PPWD1, PQBP1, PRCC, PRDM10, PRDM2, PRDX1, PRDX4, PRDX6, PRIM2, PRKDC, PRMT1, PRMT7, PRMT9, PRP4K, PRPF18, PRPF19, PRPF3, PRPF31, PRPF4, PRPF40A, PRPF40B, PRPF6, PRPF8, PRRC1, PRRC2A, PRRC2B, PRRC2C, PSIP1, PSMB2, PSMB3, PSMD1, PSMD12, PSMD2, PSMD3, PSMD4, PSMD8, PSME3, PSME3IP1, PSPC1, PTBP1, PTBP2, PTPN11, PTPN2, PTPN23, PUS7, PUS7L, PXN, PYGL, QKI, QRICH1, QSER1, RAB11FIP1, RAB7A, RACGAP1, RACK1, RAD18, RAD21, RAD54L2, RALY, RAN, RANBP2, RANBP3, RANGAP1, RAPGEF2, RAPH1, RARS1, RAVER1, RAVER2, RB1, RBBP4, RBBP6, RBBP8, RBFOX2, RBL1, RBM10, RBM11, RBM12, RBM12B, RBM14, RBM15, RBM15B, RBM17, RBM19, RBM20, RBM22, RBM25, RBM27, RBM28, RBM33, RBM34, RBM39, RBM4, RBM41, RBM42, RBM5, RBM6, RBMX, RC3H1, RCC2, RECQL, RECQL4, RECQL5, REXO4, RFC1, RFC4, RFX1, RFX5, RIC8A, RIF1, RIPK2, RLF, RMI1, RNF113A, RNF20, RNF213, RNGTT, RNMT, RNPC3, RNPS1, ROR1, RP9, RPA1, RPAP3, RPL13, RPL13A, RPL14, RPL15, RPL18, RPL24, RPL3, RPL4, RPL5, RPL6, RPL7A, RPL8, RPL9, RPLP0, RPLP2, RPN1, RPP38, RPRD2, RPS11, RPS17, RPS2, RPS23, RPS3, RPS3A, RPS4X, RPS6, RPS6KA1, RPS8, RPS9, RPSA, RPUSD2, RRBP1, RREB1, RRP12, RRP15, RRP1B, RRP8, RRS1, RSBN1, RSBN1L, RSF1, RSL1D1, RSRC2, RTF1, RTF2, RTN4, RUVBL1, RYR2, S100A10, S100A11, S100A14, S100A16, S100A2, S100A7, S100A8, S100A9, SAFB, SAFB2, SAGE1, SAMD9, SAMD9L, SAMHD1, SAP130, SAP30BP, SARNP, SART1, SART3, SASH1, SBNO1, SCAF1, SCAF11, SCAF4, SCAF8, SCML2, SDAD1, SDCBP, SDE2, SENP1, SENP6, SERBP1, SERPINB12, SERPINB3, SERPINB4, SET, SETD2, SETX, SF1, SF3A1, SF3A3, SF3B1, SF3B2, SF3B3, SF3B6, SFN, SFPQ, SFR1, SFSWAP, SH3PXD2B, SHC1, SHCBP1, SHROOM2, SIN3A, SIN3B, SIRT1, SIX4, SKA3, SLBP, SLC25A3, SLC25A5, SLC3A2, SLC4A1AP, SLC6A8, SLK, SLTM, SLU7, SLX9, SMARCA1, SMARCA2, SMARCA4, SMARCA5, SMARCAD1, SMARCAL1, SMARCC1, SMARCC2, SMARCE1, SMCHD1, SMCR8, SMNDC1, SMTN, SNAP29, SNRNP200, SNRNP40, SNRPA, SNRPA1, SNRPB2, SNRPC, SNRPD1, SNRPD2, SNRPD3, SNRPE, SNRPF, SNRPG, SNRPN, SNW1, SNX1, SNX2, SNX4, SON, SOX9, SP100, SPAG7, SPC24, SPEN, SPRR1B, SPTAN1, SPTBN1, SPTBN4, SPTY2D1, SRBD1, SRCAP, SREK1, SRFBP1, SRGAP2, SRP14, SRP68, SRP72, SRRM1, SRRM2, SRRT, SRSF10, SRSF11, SRSF3, SRSF6, SRSF7, SSB, SSH1, SSH2, SSH3, SSRP1, ST13, STAG1, STAG2, STAMBP, STAT1, STAT3, STAU1, STAU2, STIP1, STK38, STK38L, STMN1, STRAP, STRBP, STRIP1, STRN, STXBP4, SUB1, SUGP1, SUGP2, SUGT1, SUPT16H, SUPT5H, SUPT6H, SURF4, SURF6, SWAP70, SYMPK, SYNCRIP, SYNE1, SYNJ1, SYNPO, SYT12, SYTL4, TACC1, TACC2, TADA3, TAF1, TAF15, TAF2, TAF3, TAF4, TAF6, TAF7, TAF9, TAF9B, TAGLN, TAGLN2, TANC1, TANGO6, TARDBP, TARS1, TASOR, TASOR2, TATDN2, TBC1D5, TBC1D8, TBCB, TBCE, TBL3, TCEA1, TCERG1, TCF12, TCF20, TCHP, TCOF1, TCP1, TDP2, TEAD1, TENT4B, TERF2, TET1, TEX10, TFCP2, TFDP1, TFIP11, TGM1, THOC2, THRAP3, TIA1, TICRR, TIPRL, TJP1, TKT, TLK1, TLK2, TLN1, TMOD3, TMPO, TMSB10, TMSB4X, TOE1, TONSL, TOP1, TOP2A, TOP2B, TOPBP1, TOR1AIP1, TOX4, TP53BP1, TPD52, TPM3, TPR, TPX2, TRIM24, TRIM25, TRIM28, TRIM33, TRIO, TRIP12, TRIP6, TRMT1L, TRMT5, TRMT6, TSR1, TTC14, TTC4, TTC9C, TTI1, TTN, TUBA1C, TUBA3E, TUBA4A, TUBAL3, TUBB, TUBB6, TUFM, TWF1, TWF2, TXN, TXNDC9, TXNL1, TXNRD1, U2AF2, U2SURP, UBA1, UBA3, UBAP2, UBAP2L, UBC, UBE2M, UBE2O, UBFD1, UBN1, UBN2, UBP1, UBR4, UBR5, UBTF, UBXN7, UFD1, UIMC1, UNC13D, UNC45A, UPF2, URB1, URB2, USP14, USP15, USP28, USP34, USP36, USP39, USP42, USP47, USP48, USP5, USP7, USP8, UTP14A, UTP20, UTP3, UTP4, UTRN, UVSSA, VAPA, VARS1, VBP1, VCP, VCPIP1, VDAC2, VEZF1, VIM, VIRMA, VPS13C, VPS72, VRK2, VWA2, WAC, WAPL, WARS1, WBP11, WBP4, WDFY1, WDHD1, WDR3, WDR33, WDR36, WDR43, WDR5, WDR55, WDR70, WDR87, WIPI1, WIPI2, WIZ, WRN, WRNIP1, WWOX, XAB2, XIAP, XIRP1, XPA, XPC, XPO5, XRCC1, XRCC5, XRCC6, XRN1, XRN2, YAP1, YBX1, YEATS2, YJU2, YKT6, YLPM1, YTHDC1, YTHDF3, YWHAB, YWHAE, YWHAZ, YY1, ZBTB10, ZBTB11, ZBTB20, ZBTB21, ZBTB33, ZBTB35, ZBTB4, ZBTB9, ZC3H11A, ZC3H13, ZC3H18, ZC3H4, ZCCHC7, ZCCHC8, ZDBF2, ZEB1, ZFAND3, ZFC3H1, ZFHX3, ZFP91, ZFR, ZFX, ZFYVE19, ZHX1, ZHX2, ZHX3, ZKSCAN4, ZMAT2, ZMIZ2, ZMYM1, ZMYM2, ZMYM3, ZMYM4, ZNF114, ZNF143, ZNF148, ZNF185, ZNF207, ZNF217, ZNF280C, ZNF280D, ZNF281, ZNF316, ZNF318, ZNF326, ZNF362, ZNF384, ZNF451, ZNF462, ZNF512, ZNF516, ZNF532, ZNF592, ZNF598, ZNF608, ZNF609, ZNF638, ZNF644, ZNF667, ZNF830, ZRANB2, ZSCAN18, ZSCAN21, ZSCAN26, ZXDB, ZYX
